Source: Rummagene, which extracts columns of genes from supplementary tables. Genes are given as human symbols even where the study used another organism, and not in the table's order.

Genes (9): CACNA1S, CFTR, CYP2A6, CYP2B6, CYP3A4, DPYD, EGFR, RYR1, SLCO1B1
Column: fphar-16-1559399.nxml-TABLE_1-Genes

Genes (8): ATIC, CFTR, CHRNA5, CYP2A6, CYP3A4, NAT2, SLC19A1, SLCO1B1
Column: fphar-16-1559399.nxml-TABLE_2-Genes_n_9

Genes (13): ATIC, CACNA1S, CFTR, CHRNA5, CYP2A6, CYP2B6, CYP3A4, DPYD, NAT2, RYR1, SCN1A, SLC19A1, SLCO1B1
Column: Table1.docx-0-Symbol

Paper: PMC12078325
